Paper: PMC7165069
Gene lists read by software from the paper's tables and supplementary files (Rummagene). Names were converted to human gene symbols, whatever the organism studied; row order is not kept.

Column: v1.xml-Table_4-Gene
Genes (5): ARMS2 CFH GABRA5 HLA-C SULF1
